Paper: PMC10811190
Source: Rummagene, which extracts columns of genes from supplementary tables. Genes are given as human symbols even where the study used another organism, and not in the table's order.

Column: DataSheet_1.pdf-1-Gene
Genes (14): GAPDH CXCL10 GAS6 STAB1 TNF IL10 TGFB1 MERTK IL13 B2M IL12B IL1B CCL2 IL6
